Paper: PMC5464608
Gene lists read by software from the paper's tables and supplementary files (Rummagene). Names were converted to human gene symbols, whatever the organism studied; row order is not kept.

Column: pone.0178608.s003.xlsx-Sheet1-Unnamed_0
Caption: the disease status of the 12 independent samples. This gene expression classifier (Classifier 2, **S2 Table**)  134 genes used for iCAP-based disease classifier 2: Gene expression classifier.(XLSX)  Click here for additional data file
Genes (129): INPP5K, TADA1, VPS4B, RPS7, HEXA, SARS2, SLC7A1, UBE2A, HRG, ATF3, PPT2, INSR, KDM4A, HERPUD1, SLC1A4, LIPT1, UBR2, TAF5L, CAPZB, YARS2, TAF12, PRMT1, SEC61G, MTHFD2, UBR5, DDIT3, AARS1, TARS1, MEPCE, MEF2C, HEXB, ABCA1, SUPT7L, VDAC2, TOMM20, PHF8, TSC22D3, DNASE1L2, GOT1, YBX3, NPM1, SLC1A5, PGD, PAM16, MYC, HSPA5, MTHFD1L, EGLN1, PIPOX, PRMT6, BRCA2, ARHGEF2, NARS1, PSMD4, NDUFAB1, PRPF19, INPP5B, RACK1, PDGFA, NOP14, DPH3, HDGF, CDC5L, NR2F1, KDM1A, PYCR1, RAD23B, RXRB, SLC7A5, ATF4, DARS1, YARS1, HEXD, ADAR, ASNS, PSTK, KCNV1, VEGFA, NMT2, PPA1, RS1, BCDIN3D, PPT1, IARS1, BCAR1, ZFP36L2, DIS3L, LARS1, HADH, DARS2, VARS2, HHIP, PSAT1, SPRY1, CARS1, ELAVL1, TIMM17B, MTHFR, BRF2, GLS, ALDH18A1, SEZ6L, RPA3, GADD45G, ATXN2L, VDAC3, TXNIP, EEF1B2, BIRC3, ACSL1, AIMP1, BCKDHA, RAD52, GTPBP1, INPP5A, TIMM17A, DUSP26, GLA, FARSB, EPRS1, DDR2, GPT2, NUDT16, PTCH1, BCKDK, SHMT2, PUM2, SEPSECS, ENSA
